Paper: PMC11720096
Gene lists read by software from the paper's tables and supplementary files (Rummagene). Names were converted to human gene symbols, whatever the organism studied; row order is not kept.

Column: mmc6.xls-DEGs-Gene_ID
Genes (95): NGDN CDCA8 SHCBP1 ZWINT SPC24 CDC6 LTBP2 TICRR TAS2R31 MCM10 OIP5 RAD51AP1 CCDC144A STIL SKA3 BUB1B KIF18A EXOSC8 TMC7 CEP55 TMEM88 WDR76 BORA SCD PLK1 CDCA5 SKA1 KIF11 ORC1 KRT19 TAS2R19 RFC3 SLC6A15 CENPV ASF1B TAS2R20 CFAP54 TMEM97 TSPAN8 UBE2T CLSPN TIPIN CDK1 DHFR RBBP8 PRIM1 FOXM1 FANCI TAS2R14 ARG2 FAM111B CDC20 NEK2 AURKB NXN POLE2 GINS2 FBN1 CKS1B CDKN3 KIF2C DHCR24 DTL BST2 NUSAP1 TMEM106C ASPM RAD51 TAGLN ANGPTL4 ADCY4 NUF2 TUFT1 KIF14 RIMKLB SPAG5 KNL1 PRC1 ETV4 FHOD3 DEPDC1 RSRP1 BLM CCNB2 EXO1 TAS2R50 POSTN DLGAP5 BLID PIMREG NDC80 MGST1 TOP2A H2AC21 DDIAS
